Paper: PMC1557398
Source: Rummagene, which extracts columns of genes from supplementary tables. Genes are given as human symbols even where the study used another organism, and not in the table's order.

Column: pbio.0040286.st012.doc-0-Human_ENSEMBL_ID
Caption: but not S. cerevisiae, 58 of which correspond to loci associated with human diseases (**Table S12**)  Human Disease Genes with Orthologs in T. thermophila, but Not the Yeast S. cerevisiae (90 KB DOC)  Click here for additional data file
Genes (56): HPD, BBS4, HGD, LAMA2, HMGCL, TAT, CTSK, GAD1, OFD1, OTOF, STOM, TWNK, KCNMA1, ACP2, SLC25A4, OCRL, USH2A, PEX2, TMEM91, QDPR, GLA, BBS2, CNGA1, FBN1, CA2, CAPN3, GCDH, NDUFS1, GAA, CTSC, PPT1, MAN2B1, FAH, BCKDHB, OXCT1, MANBA, DYSF, IVD, NDUFS4, NDUFV1, PCBD1, NAGLU, ALDOA, AK1, SI, TRIM37, KRT9, HEXB, ALS2, PKD2, DBT, NAGA, CHM, RB1, ARL6, GLB1
